Paper: PMC12706726
Gene lists read by software from the paper's tables and supplementary files (Rummagene). Names were converted to human gene symbols, whatever the organism studied; row order is not kept.

Column: ea5c00127_si_001.pdf-3-C2
Genes (6): C2, C3, C4A, C5, C6, C7
